Paper: PMC9484549
Gene lists read by software from the paper's tables and supplementary files (Rummagene). Names were converted to human gene symbols, whatever the organism studied; row order is not kept.

Column: Table_1.docx-1-Gene
Caption: The cohort included patients with 30 different cancer types ( **Supplementary Material 1**)  Click here for additional data file
Genes (33): APC, ATM, AXIN1, BARD1, BLM, BRCA1, BRCA2, BRIP1, CDH1, CHEK2, ERCC3, FANCA, FH, MEN1, MITF, MLH1, MSH2, MSH6, MUTYH, NF1, NTHL1, PALB2, PMS2, PRKAR1A, RAD50, RAD51C, RAD51D, RECQL4, SDHA, SDHB, SMARCE1, TP53, TYR
